Source: Rummagene, which extracts columns of genes from supplementary tables. Genes are given as human symbols even where the study used another organism, and not in the table's order.

Genes (8): ALOX15, BCAT2, CREB5, GSK3B, PIEZO1, RPL8, SIRT1, SLC40A1
Column: v1.xml-Table_2-Exposure

Paper: PMC13593998
